Source: Rummagene, which extracts columns of genes from supplementary tables. Genes are given as human symbols even where the study used another organism, and not in the table's order.

Genes (52): DAZL, DDX4, DNMT3A, DNMT3B, HOXA1, HOXA10, HOXA11, HOXA13, HOXA2, HOXA3, HOXA4, HOXA5, HOXA6, HOXA7, HOXA9, HOXB1, HOXB2, HOXB3, HOXB4, HOXB5, HOXB6, HOXB7, HOXB8, HOXB9, HOXC10, HOXC4, HOXC5, HOXC6, HOXC8, HOXC9, HOXD10, HOXD13, HOXD3, HOXD4, HOXD8, HOXD9, KDM3A, KDM4B, KDM4C, KDM7A, KLF2, KLF4, KLF5, MAEL, NANOG, PIWIL1, SOX2, SOX3, TET1, TET2, TET3, UHRF1
Column: 13072_2024_537_MOESM2_ESM.xlsx-Data-gene_symbol

Paper: PMC11046797
